Gene lists read by software from the paper's tables and supplementary files (Rummagene). Names were converted to human gene symbols, whatever the organism studied; row order is not kept.

Genes (22): CARHSP1, DCX, DPYSL3, EIF2B5, EIF4EBP1, GLI2, GYS1, H3-3A, HSF1, JUN, KATNA1, MYC, NDEL1, NFATC2, NOTCH1, PSMC4, SIAH2, SNAI1, STAT3, TBK1, TERT, TP53
Column: 18_2020_Article_3556.nxml--Substrate
Caption: The presence of the arginine residue at − 2 position and proline at + **1**  DYRK2 substratesCARHSP1CRMP4DCXEIF2B5EIF4EBP1GLI2GYS1HSF1H3F3AJUNKATNA1MYCNDEL1NFAT1NOTCH1TP53RPT3SIAH2SNAILSTAT3MAPT/TauTBK1TERT

Paper: PMC7658070
